Paper: PMC11697181
Source: Rummagene, which extracts columns of genes from supplementary tables. Genes are given as human symbols even where the study used another organism, and not in the table's order.

Column: sgcd_supplementary_bbae691.pdf-0-TP53BP1
Genes (31): ACTL6A APP BAG3 CAT CTNNA1 DNM1 FYN GNAI1 GRIP1 H3C12 IGF2 INSR KHDRBS1 LAMB1 NEDD4 NFKBIA NGFR NR4A1 PAX6 PBX3 PRKCE RARB RYR2 SMARCC2 SOCS3 SOD1 STAT1 TBP TERF1 VCAM1 WNT5A

Column: sgcd_supplementary_bbae691.pdf-0-EEF1A1
Genes (31): ACTA1 ANXA1 COL11A1 COL4A1 DMD FANCM FZD4 GRB2 H3C11 HSPA5 HSPB1 IKBKG IL2RB IRF1 ITGA1 ITPR1 LRP6 LYN MAPK14 NAV3 PIK3R3 PPP1CA RELN SIN3A SMC3 SOS1 SP1 SUMO1 SYNE1 TGFBR1 TRAF2

Column: sgcd_supplementary_bbae691.pdf-0-MEIS1
Genes (31): AHR ALB CACNA1A CDC42 COL1A2 EFTUD2 EGLN3 GAPDH HDAC3 HSPA1B ICAM1 IRAK1 IRS2 ITCH ITGB3 LRP1 MAP3K5 MAPT MED1 PRPF8 PTK2B PXN RASA1 RUNX2 SMARCA2 SPTA1 TF TFAP2A UBQLN4 USH2A YES1

Column: sgcd_supplementary_bbae691.pdf-0-MDC1
Genes (31): ACAN CALM2 COL5A1 CSNK2A1 DLG1 EPHA2 FGF9 FOS GABPA H3C4 HGS HSPG2 IL2RG KAT5 MAFK MAP3K3 MAPK3 MCL1 NFATC1 NR2F2 PAXIP1 PRKDC PTPN1 SMAD7 SRF STAT5A TRIM28 UCHL5 UNC79 USF1 ZNF263

Column: sgcd_supplementary_bbae691.pdf-0-PRKCA
Genes (31): ABCA1 ACTA2 ACTN2 CALM1 CFTR CUL1 FLNC FN1 FOXA2 HDAC5 HDAC6 HNF4G HSPA4 IL16 LRRK2 MEF2A NFKB1 NGF NOS1 PDPK1 PLEC PPARGC1A PPP2R1B PPP2R5C PTK2 REST SPTAN1 TAB2 TNFSF10 TTN ZAP70

Column: sgcd_supplementary_bbae691.pdf-0-UBE2I
Genes (30): ANK2 ATF3 BUB1 CHUK CTBP2 DNAH5 F2 FLG GNB1 GSN GTF2B H3C3 HDAC1 HDAC4 HIPK2 HSPD1 ITGB1 LAMA1 MAFF NCOA6 NR2C2 PLCG2 PRKCD RELB RXRA SIX5 SPI1 TOP2A UBA52 ZNF143

Column: sgcd_supplementary_bbae691.pdf-0-ARRB1
Genes (30): ANK3 APOB COPS5 DLG4 DSP DYNC1H1 ELF1 FBN1 GNAL H3C8 HDAC2 HSPA8 IFNG IGF2R IRS1 JAG1 LEP MEF2C NFYB OBSCN PIK3CG PRKACB RELA RIMS2 RYK RYR3 TNFRSF1A TP73 U2AF2 YWHAZ

Column: sgcd_supplementary_bbae691.pdf-0-PRKCZ
Genes (30): ATXN1 CALM3 CDK1 CEBPD CHD3 CSMD1 FREM2 GSK3B H3C10 IQGAP1 ISG15 KDM5B NALCN NCAM1 NR3C1 PAK2 PIK3CD PPP2CA PRKCQ PTPRJ RFX5 RPS27A RPS6KA2 SETDB1 SIRT1 SLC2A1 TJP1 TRAF6 UBB VCL

Column: sgcd_supplementary_bbae691.pdf-0-HIST1H3F
Genes (30): BMP2 BMP7 BTRC CEBPB CSF2RA CUBN DST E2F4 EXO1 GAB2 GNGT1 H3C6 HNF4A HTT HUWE1 IKBKE INS MACF1 NOTCH3 SDC2 SREBF2 TAF1 TCF4 TGFB2 TLN1 UBC VCP WNT1 WNT2 YAP1

Column: sgcd_supplementary_bbae691.pdf-0-BMP4
Genes (30): ACTB ATF2 BATF CDH2 CDK2 CHEK1 GLI3 HCK HSPA1A ID2 ITGB4 JUND JUP LRP2 MYLK NEB PIK3R2 PLG PLK1 POLR2A RYR1 SHC1 SMARCC1 SNCA SPTBN1 TFAP2C TYK2 VCAN YY1 ZBTB7A
